Paper: PMC11254791
Gene lists read by software from the paper's tables and supplementary files (Rummagene). Names were converted to human gene symbols, whatever the organism studied; row order is not kept.

Column: fmicb-15-1403011.nxml-Table_8-Item
Genes (5): CFTR, CP, CXCL8, NRG1, SGCA
